Paper: PMC10635976
Source: Rummagene, which extracts columns of genes from supplementary tables. Genes are given as human symbols even where the study used another organism, and not in the table's order.

Column: 12550_2023_Article_500.nxml--Gene
Caption: and transferred into a reaction tube. After addition of chloroform (200 µl) and centrifugation (**1**)  Primer sequences (in 5´–3´) used in PCREEF2SLC2A1 (GLUT1)SLC2A3 (GLUT3)HK2MT-CO2POLRMTPRKAA1PRKAA2PRKAB1PRKAB2RPLP0RPS17SLC5A2 (SGLT2)TFAMTXNIPUCP1
Genes (13): MT-CO2 POLRMT RPLP0 TFAM PRKAA2 PRKAB1 RPS17 UCP1 HK2 TXNIP PRKAB2 PRKAA1 EEF2
